Paper: PMC6925291
Source: Rummagene, which extracts columns of genes from supplementary tables. Genes are given as human symbols even where the study used another organism, and not in the table's order.

Column: 41598_2019_56084_MOESM1_ESM.docx-2-Ref
Caption: scanning electron microscopy (FE-SEM) and transmission electron microscopy (TEM) images, as shown in Fig. **S1**  Supplementary Information
Genes (6): RPS16, RPS17, RPS18, RPS19, RPS20, RPS21

Column: 41598_2019_56084_MOESM1_ESM.docx-3-Ref
Caption: scanning electron microscopy (FE-SEM) and transmission electron microscopy (TEM) images, as shown in Fig. **S1**  Supplementary Information
Genes (6): RPS17, RPS19, RPS20, RPS21, RPS23, RPS24
